Source: Rummagene, which extracts columns of genes from supplementary tables. Genes are given as human symbols even where the study used another organism, and not in the table's order.

Genes (38): MUC1, CDH2, AR, CLEC4M, JAM2, SELE, BMPR1A, ITGB4, ERBB2, NGFR, MCAM, SDC2, MELTF, CD44, FGFR1, CEACAM5, LIFR, FOLH1, FGFR3, FAP, ALK, TNFRSF12A, CDH5, EGFR, THY1, ITGA6, JAG1, PROM1, ABCG2, CDCP1, KDR, PSG1, BMPR1B, FZD4, FGFR2, CD248, TLR3, FZD10
Column: cancers-12-03525.nxml--CD_Abbr
Caption: In **Table 2**  Overview of the antigens (used) for immunomagnetic tumor cell enrichmentEpithelial cells and no or few hematopoietic cellsCD44CD49fCD66eCD66fCD104CD118CD133CD164 (1)CD164 (2)CD164 (3)CD175CD175sCD176CD227CD283CDw293CD318CD325CD326CD331CD331-4CD332CD340CD344CD338CD350CKAREGFRERPSMATrop2Endothelial cells and no or few hematopoietic cellsCD62ECD144CD146CD201CD202bCD228CD248CD266CD299CD300gCD309CD322CD362Neural cells and no or few hematopoietic cellsCD246CD271Mesenchymal cells & no or few hematopoietic cellsCD90CD167bCD292CD339CD333c-Met/HGFVimentinFAPNo or few hematopoietic cellsVAR2

Paper: PMC7760229
